Paper: PMC12214107
Source: Rummagene, which extracts columns of genes from supplementary tables. Genes are given as human symbols even where the study used another organism, and not in the table's order.

Column: 12672_2025_3057_MOESM3_ESM.xlsx-Supplementary_Table_S3-exposure
Genes (5): ADAMTS13, ADAMTS14, ADAMTS15, ADAMTS16, ADAMTS17
